Paper: PMC3335165
Gene lists read by software from the paper's tables and supplementary files (Rummagene). Names were converted to human gene symbols, whatever the organism studied; row order is not kept.

Column: pone.0029824.s018.pdf-0-Unnamed_0
Caption: samples [11]. Thus, we narrowed our list to 363 clones, representing 333 unique genes (**Table S6**)  Candidate oncogenes and tumor suppressor genes identified by correlating expression arrays with aCGH data. (PDF)  Click here for additional data file
Genes (41): CACYBP PRUNE1 UCK2 UBE2T ENTREP3 SLC39A1 TARS2 CREG1 MSTO1 GPATCH4 ARL8A STX6 EFNA1 RNF115 ASH1L IPO9 GBA1 KIF21B ZNF281 UBE2Q1 TPM3 DAP3 SMG5 SMG7 SNRPE NUCKS1 FLAD1 TRAF5 BCL9 MRPL24 SMYD2 ARPC5 S100A7 ILF2 KDM5B CD46 NEK2 ANP32E NUF2 SF3B4 TPR

Column: pone.0029824.s018.pdf-1-CENPF
Genes (45): ACTL6A LBR CHML ABCB10 ECE2 SENP5 DHX57 CP LAPTM4A TARBP1 ECT2 RFC4 COX20 PPP1R2 HPS3 C1orf198 FBXO45 LIN9 ATP1B3 MAGEF1 COA6 CNIH4 ADSS2 PDCD6 RAB7A IARS2 IRF2BP2 TRIP13 CLCN2 PARP1 LYPLAL1 VPS54 TSNAX AHCTF1 EIF4G1 TAF1A CCDC127 LPCAT1 CDV3 RUVBL1 DVL3 SLC12A7 FXR1 GFM1 NKD2

Column: pone.0029824.s018.pdf-1-BMI1
Genes (45): PROSER1 IPO5 ATP11A ZC3H13 WAC RNASEH2B PHB1 CDC6 EFTUD2 CUL4A MED1 RAB3IP TOP2A KRT23 TGDS ING1 CPSF6 GRB7 MED13 PARD3 DOCK9 TFDP1 SLC7A1 RFC3 NUP107 GLRX3 ANKRD10 ACLY MDM2 KIF5B PSMD3 RAP1B NUFIP1 CDK12 DYRK2 RAP2A MAP3K8 POMP BCCIP FRS2 PIBF1 DGKH TANC2 EEF1AKMT2 PRKCA

Column: pone.0029824.s018.pdf-2-MED10
Genes (43): ZFR CSNK2B FLOT1 MSH5 TMEM267 TRIO SKAP2 KLHL7 MRPS30 BYSL DROSHA RPL7L1 NSUN2 ATPSCKMT INTS1 NADK2 HNRNPA2B1 PSMA2 MACC1 XPO5 SUB1 CDC5L CBX3 ANKH EIF3B CCT5 KBTBD2 TENT4A AVL9 EHMT2 C1GALT1 HOXA13 STARD3NL SNRPC BRIX1 VARS1 MEA1 FKBP9 NIPBL RAD1 CUL7 TCF19 TOMM6

Column: pone.0029824.s018.pdf-2-NOL11
Genes (45): PIGU RBCK1 RPRD1B ITCH MRPS26 RAB5IF BLCAP MTCL2 DLGAP4 POFUT1 TBC1D20 RPN2 GPCPD1 CDC25B SNRPB TM9SF4 OSER1 TOMM34 HM13 ESF1 SERINC3 PROCR STK35 UBE2C NFS1 SUMO2 TPX2 NAA20 NANP SIRPA STK4 E2F1 MKKS IFT52 PCNA MYBL2 FDXR RBM39 YWHAB SNX5 AHCY TP53RK CPNE1 PLCB1 PLAGL2

Column: pone.0029824.s018.pdf-3-C7orf44
Genes (32): FZD1 PDP1 MRPS28 ANKIB1 PLAC8 NCOA2 TRAM1 IQGAP2 SAMD9L PURB S100P CHCHD7 VPS50 MRPS17 LACTB2 IGFBP3 PEX1 SLC25A40 NBN H2AZ2 BPNT2 MCM4 OSGIN2 IMPA1 CDK6 TNS3 SRI UBE2V2 FAM107A SYTL1 CSPP1 OCIAD2

Column: pone.0029824.s018.pdf-3-NCOA3
Genes (30): PSMA7 AURKA SLC2A4RG CBR1 ATP5F1E ARFGAP1 RTF2 ZNF217 CDH26 VAPB ATP9A RBM38 LAMA5 TPD52L2 COL9A3 NEDD4L CYB5A UQCRQ GID8 ZNFX1 STX16 RNF114 DPM1 MYO5B GNAS RAB22A PMEPA1 PRPF6 SEC11C RAE1
